Gene lists read by software from the paper's tables and supplementary files (Rummagene). Names were converted to human gene symbols, whatever the organism studied; row order is not kept.

Genes (9): AR CDH3 EGFR ITGB1 ITGB2 ITGB3 ITGB4 ITGB5 ITGB6
Column: 12672_2025_Article_3245.nxml-Table_1-CDH1

Genes (9): CD8A CTNNA2 CTNNA3 CTNNB1 ICAM1 IPO13 ITGB8 PARD3 PTK2
Column: 12672_2025_Article_3245.nxml-Table_1-ITGB7

Genes (9): KRAS MLC1 MT2A MYC NUPR1 RHOA ROCK1 ROCK2 TUBA1B
Column: 12672_2025_Article_3245.nxml-Table_1-SMG1

Genes (9): CDC42 EZR MYO1G MYO3B MYO5B MYO9A RAC1 TJP1 TUBA4B
Column: 12672_2025_Article_3245.nxml-Table_1-TUBA3C

Genes (9): ACTA1 ACTA2 ACTG2 ACTN3 ACTN4 MYO1B MYO1D MYO1F MYO1H
Column: 12672_2025_Article_3245.nxml-Table_1-MYO16

Paper: PMC12344039
